Paper: PMC12220703
Source: Rummagene, which extracts columns of genes from supplementary tables. Genes are given as human symbols even where the study used another organism, and not in the table's order.

Column: NRR-21-588.nxml-Table_1-Associated_RBP_s
Genes (6): DAZAP2 ADAR PRKRA ZC3HAV1 CALR ATP2C1

Column: NRR-21-588.nxml-Additional_Table_3-Common
Genes (22): CEP70 CCP110 EIF4E3 CENPU BMAL2 RBM24 GPSM2 CCDC169 MIER1 CFAP97 AIDA ZNF567 CEP55 SLC30A9 MTHFD2L USP12 PMAIP1 MYH3 USP25 SPOPL VPS54 LYSMD3

Column: NRR-21-588.nxml-Additional_Table_4-Curdy_et_al_-_Jain_et_al
Genes (28): TUBA4A HNRNPM NOP58 TUBB CBFB ACTN4 TUBA1B MYH9 EEF2 VCP HP1BP3 HSPA8 EDC4 PKM FLNA NUCLEOLIN TUBB4B HSPA9 GAPDH DDX21 ATAD3A XRCC5 HSP90AB1 PARP1 HSPA1A PPP1R18 ENO1 RPA1

Column: NRR-21-588.nxml-Additional_Table_4-Curdy_et_al_-_Markmiller_et_al
Genes (86): PABPC4 TAF15 SRI RBMS2 KPNA1 HDLBP IGF2BP1 PCBP1 PRRC2C STRAP HNRNPAB FUBP1 UBAP2 FAM120A IGF2BP3 XRN1 TSLIG3A ELAVL1 ZC3HAV1 G3BP2 EIF3E UPF1 PURA EIF3H EIF4H YTHDF1 EIF3J FMR1 UBAP2L EIF3L FUBP3 MSI1 TIAL1 LARP4 GSPT1 DDX1 SRSF1 CIRBP ANXA7 STAU1 FXR2 CSDE1 KHSRP HNRNPA3 DHX36 EIF3A SYNCRIP EIF4A1 YBX3 TNPO1 SEC24C USP10 ATXN2L FUS FXR1 EIF3G EIF3C MSI2 PRRC2A RBMS1 HSPB1 SRSF9 DAZAP1 PABPC1 CELF1 DSP HELZ RTRAF DDX3X HNRNPH3 MAGED1 YTHDF2 EIF4B YTHDF3 PTBP3 YBX1 HNRNPH1 NUFIP2 TRIM25 IGF2BP2 TIA1 PUM2 ATXN2 EIF4G1 PCBP2 HNRNPA2B1

Column: NRR-21-588_Suppl1.pdf-0-Matheny_and_somasekharan
Genes (41): MND1 DERA THOC7 SDHAF3 PSMA3 TPRKB IFTAP CCDC90B NUDCD1 TXN CCDC34 PCMT1 XRCC4 NEK2 PRTFDC1 SNRPF GMPS MRPL13 GGCT UBE2V2 PPP1R7 SUGT1 ZFAND1 CXCL8 NDUFB1 CENPU EXOSC8 CENPH NIFK MRPS22 ATG4C RPS3A CWC27 METTL8 ITGAE CETN2 TATDN1 VCF2 MORN2 CDKN3 CEP70

Column: NRR-21-588_Suppl1.pdf-0-Khong_and_somasekharan
Genes (23): MEIS1 DUSP16 TACC2 SETX CCN1 BRCA1 TRIM24 OTUD1 TMEM140 EMP2 KDM6A KLF2 DCP1B FOXN3 B4GALT5 FNDC3A MICAL2 WDR7 PIP4K2A ARHGEF26 PMS2 SMC2 ZNF490

Column: NRR-21-588_Suppl1.pdf-0-Matheny_and_Khong
Genes (18): ING2 RAB11FIP2 EEA1 ZFP37 CCDC112 UPF2 SHOC2 SMC3 MAP7D3 RASSF8 ZNF334 HOMER1 HOOK3 SASS6 GCC2 GOLIM4 DDI2 SLK

Column: NRR-21-588_Suppl1.pdf-1-TMA16
Genes (44): LSM8 NDUFB3 COX6C BOLA3 MRPL1 RPS15A NME2 FUNDC1 COXFA4 COMMD6 LSM5 SNRNP48 KIZ RPL22 CLPX SEC61G RPL5 MIX23 RPS13 NDUFAF2 RPS23 RPL26L1 RPS21 UBL5 UQCRB NFYB SNRPB2 HMGN3 RSL24D1 RPL26 NFU1 PSMA4 DEMA1 MRPL47 MRPS9 NKAP YBX1 IMPACT DTWD1 RPS20 RBIS RPS27A CETN3 RPL39

Column: NRR-21-588_Suppl1.pdf-2-SLIRP
Genes (45): GGH NUP54 RPL34 SKA2 RPL27 CKAP2 RPL12 TMEM126B MRPL51 CCDC59 SNRPA1 MRPL50 CEP55 LACTB2 SUMO1 PPIA RPL36AL MRPL42 TMOD3 EIF3E BCAS2 RPS12 RPL17 RPS27L TOMM7 RPL31 NDC80 ZCRB1 RPL24 RPS24 OLA1 RPL35A POLB PDCD10 TTC1 TPT1 ZNF277 MRPL19 HMGB1 RPS14 RAP1A ENY2 TBCA SNRPG CMC1

Column: NRR-21-588_Suppl1.pdf-3-CLEC2B
Genes (21): SUB1 IL18 RPL37 CIRSR RPLP2 KRCC1 POMP SNRPD2 NDUFA12 RPS27 GTF2F2 PPIL4 PCNP SEC62 RRP15 PHAX SNX6 NUCKS1 PBDC1 CUL3 NACA

Column: NRR-21-588_Suppl2.pdf-0-Matheny_Ars_-_Somasekha_ran_Ars
Genes (7): MAP7D3 DDI2 GOLIM4 CCDC112 UPF2 SMC3 GCC2

Column: NRR-21-588_Suppl2.pdf-0-Khong_Ars_-_Matheny_Ars_-_Methany_ns
Genes (7): RAB11FIP2 ZFP37 HOMER1 HOOK3 ING2 SHOC2 ZNF334

Column: NRR-21-588_Suppl2.pdf-0-Khong_Ars_-_Somasekhar_Ars_-_Somasekhar_ns
Genes (20): OTUD1 TMEM140 FNDC3A TACC2 PIP4K2A CCN1 BRCA1 MICAL2 SMC2 KLF2 B4GALT5 DCP1B FOXN3 ARHGEF26 SETX PMS2 DUSP16 KDM6A WDR7 TRIM24

Column: NRR-21-588_Suppl2.pdf-0-Khong_Ars_-_Matheny_ns
Genes (14): FBXO45 ETAA1 ZNF484 ZNF639 LIPC OGFRL1 AP1AR RALBP1 STX2 ARHGAP12 UQCR11 EVI5 TTC3 ZNF761

Column: NRR-21-588_Suppl2.pdf-0-Khong_Ars_-_Somasekha_r_ns
Genes (33): MYO9B TOP2B BCOR PRRC2B SPEN DYNC1H1 ZFYVE26 HIVEP2 SMG1 MACF1 UBR5 HIPK2 GOLGA3 ATG2B FOXK1 KMT2D CEP250 CRAMP1 EP400 HERC1 SECISBP2L BOD1L1 TNRC6A SPTBN1 ZMYND8 NAV2 TNRC18 INO80 AHNAK2 BLTP1 HERC2 DICER1 AHNAK

Column: NRR-21-588_Suppl2.pdf-0-Matheny_Ars_-_Somasekha_ran_Ars_1
Genes (33): DERA TATDN1 METTL8 LSM8 RPL5 NDUFB1 SNRPF PPP1R7 NDUFAF2 COX6C UBE2V2 ATG4C GGCT SUGT1 CETN2 PCMT1 SSBP1 PSMA3 RPL26L1 SNRNP48 MRPS22 KIZ TPRKB TXN PRTFDC1 RPS23 SEC61G NIFK CWC27 MRPL13 CLPX TMA16 EXOSC8

Column: NRR-21-588_Suppl2.pdf-0-Matheny_Ars_-Matheny_ns-_Somasekhara_n_Ars
Genes (32): CCDC90B IFTAP MND1 DEMA1 MIX23 CCDC34 UQCRB RPS27A CENPH NKAP RPL39 NFYB THOC7 YBX1 CDKN3 BOLA3 RPS21 VCF2 HMGN3 RPS20 RBIS IMPACT RPS3A RAP1A RPL26 ZFAND1 RPL22 CETN3 COMMD6 MORN2 SDHAF3 ITGAE

Column: NRR-21-588_Suppl2.pdf-0-Matheny_Ars_-_Somasekhar_an_Ars-_Somasekhar_an_ns
Genes (10): PPIL4 TMOD3 GMPS NEK2 NUDCD1 NDC80 XRCC4 CKAP2 CXCL8 SNX6

Column: NRR-21-588_Suppl2.pdf-0-Matheny_ns_-_Somasekha_ran_Ars
Genes (26): HDDC2 UBXN2A SRP9 TMA7 GNG10 IER3IP1 CLMB AP3S1 OST4 CEBPG SMIM15 LSM3 COX16 ITGB1BP1 NT5C3A RNF7 RAB4A CDK2AP1 VAMP4 CCSER2 C2orf69 MOCS2 MIMS2 RPS2 TXNL4A UQCRH

Column: NRR-21-588_Suppl2.pdf-0-Somasekha_ran_Ars-_Somasekha_ran_ns
Genes (33): PRMT8 CHEK2 BNC2 NEIL3 PRR15 APOL3 CDK1 FSIP1 CASP3 RND3 CFAP54 CDK2 ZC3HAV1 ALDH3A1 DEPDC1 PTGS2 IFIT3 P4HA3 DNAJB5 PADI3 JAZF1 MAP3K7CL NCF2 RAET1L PRR11 GCNT3 PLCH1 OASL ACTR3B KLHL1 MC5R TK1 MAP2

Column: NRR-21-588_Suppl2.pdf-0-Matheny_Ars_-_Somasekh_aran_ns
Genes (14): ABI3BP BCLAF1 FER LUC7L2 EIF2AK2 SRFBP1 NUF2 ZNF845 HMMR SYT1 CKAP2L DOCK7 EHMT1 SAMD9

Column: NRR-21-588_Suppl2.pdf-0-Matheny_ns_Somasek_haran_ns
Genes (10): USP12 RBM24 GPSM2 USP25 AIDA EIF4E3 CCP110 SPOPL ZNF567 MYH3

Column: NRR-21-588_Suppl2.pdf-1-IGF2R
Genes (45): AFF4 ZC3H12C DOCK9 RNF213 KIAA1671 ARHGAP35 EP300 RCOR1 IQGAP1 ROCK2 ZNF318 ZMIZ1 MORC3 HIPK1 NSD1 AFDN DOCK4 PALM2AKAP2 TRANK1 SRGAP1 CAMSAP2 CREBBP MKI67 NCOA2 ARFGEF1 PRKDC SMCHD1 PIK3R1 CENPF SETD2 VPS13C TANC2 ANKRD50 VPS13D HECTD1 DNAJC13 MTCL2 STAG2 AKAP12 MET FAT4 PCNT MYCBP2 CHD3 PHLPP1

Column: NRR-21-588_Suppl2.pdf-1-SNRPB2
Genes (45): BCAS2 ZNF277 UBL5 RPL34 MRPL19 OLA1 RSL24D1 RPL17 TTC1 RPS13 POLR1F RPS14 DSTN NME2 MRPL51 MRPL1 PSMA4 SNRPA1 RPL35A RPS15A LACTB2 MRPS9 SLIRP DTWD1 HMGB1 MRPL42 NFU1 RPL27 COXFA4 MRPL47 TBCA LSM5 EIF3E CMC1 NUP54 PPIA RPS24 NDUFB3 RPL31 PDCD10 MRPL50 GGH RPL24 RPL12 FUNDC1

Column: NRR-21-588_Suppl2.pdf-1-SUMO1
Genes (18): PHAX SNRPG GTF2F2 CCDC59 KRCC1 SKA2 RPS12 RPS27L ENY2 ZCRB1 PCNP RPL36AL POLB TOMM7 TMEM126B TPT1 CLEC2B NACA

Column: NRR-21-588_Suppl2.pdf-1-ARMC1
Genes (45): DPYD IRF2 ANGPT2 SFMBT1 OIP5 GPRC5B RPS6KA5 ASNS SAMHD1 UEVLD CCDC6 CDCA8 HJURP IFIT2 MELK PNP RRM2 FGF13 METTL4 MTO1 ADAMTS1 DCLRE1C RSAD2 IL1RAPL1 IRAK4 RGS4 FHL1 KLF6 PTGER4 ERRFI1 FAR2 KDM1B KLF4 SAT1 AURKA CHEK1 PTGDR UCP2 TYMS ACSL1 NCOA7 TRIB3 SP6 MTHFD2 ABCC9

Column: NRR-21-588_Suppl2.pdf-1-ARL14
Genes (25): CENPS HDGFL3 RPL22L1 PRPF18 RWDD1 COPS2 BIRC3 GTF2H5 ATP5F1E CCDC25 SVIP RIDA CEP63 FAM133B PDCD5 RAB23 FAM204A HDIP1 DNAJC21 FAIM CNFN RAB18 DEK ALOX5AP RNF2

Column: NRR-21-588_Suppl2.pdf-2-ZZEF1
Genes (46): FBN2 KAT6B MYH10 CDC42BPB ZNF711 KDM3B ZCCHC14 PCNX1 AR GOLGB1 PRPF8 USP7 RAPGEF2 UBR4 DIP2B CHD9 PIKFYVE LRBA TENM3 USP9X TAOK1 LMTK2 ARHGEF12 CNOT1 PHF2 HTT KIDINS220 KIF3B COL12A1 ZNF704 BIRC6 COL6A3 DST STRN CBL TRRAP ARID1B LRP1 ZNF106 MYO5A PTPN14 PPFIA1 ZNF605 LUZP1 ALMS1 LPIN2

Column: NRR-21-588_Suppl2.pdf-2-NUCKS1
Genes (13): POMP RPLP2 NDUFA12 SUB1 CUL3 SNRPD2 RPL37 SEC62 RPS27 IL18 PBDC1 CIRSR RRP15

Column: NRR-21-588_Suppl2.pdf-2-SH3RF1
Genes (46): CPNE8 CCDC15 BCL6 SUCLA2 CASP7 TTK KCTD18 NEDD1 CXorf51A DDAH1 PIF1 PSAT1 BCL10 PTBP2 FOXM1 KPNA2 SNAI2 PHGDH HIP1R TBC1D15 WARS1 NUP50 KITLG C5orf22 RAP1B ABI1 SRPK2 HDAC9 BACH2 ANXA7 DBF4B SLFN5 HERPUD1 DCTN4 UAP1 CLK4 TMEM135 PNPT1 RALGPS2 GBE1 RIGI FRMD6 CMPK2 STAMBPL1 BCAS3 PBK

Column: NRR-21-588_Suppl2.pdf-2-GTF3C6
Genes (27): SUN3 PPDPF CCDC91 GGPS1 RGS20 SMIM20 SYF2 ZNF302 ANAPC16 ATXN3 CBX3 FGFR1OP2 ELOC CCL20 SUV39H2 RBBP8 COPS9 AK5 ZBED11 OTUD6B TYW3 TMSB4X TMSB15A METTL5 SEM1 MPHOSPH6 ZNF25

Column: NRR-21-588_Suppl2.pdf-3-GAN
Genes (46): TRAPPC10 CIT HUWE1 UBN2 SVIL NOTCH2 USP42 BLTP3A ATM SPAG9 RFX7 MARF1 WDFY3 UGGT1 ZNF430 FAM120A RASA1 PDZD2 ZNF217 CTCF KMT2B KIF13A CDK17 E2F7 FBN1 CPLANE1 ARHGAP21 PTPN13 SASH1 MAGI1 TNFAIP3 ARID5B XRN1 KIF1B NTN4 CEP350 SERTAD2 BPTF MYO9A KAT6A NCOA6 ZNF462 OBSCN MAN2A1 CDC42BPA FOXO3

Column: NRR-21-588_Suppl2.pdf-3-ETS1
Genes (12): FBXO39 ATL3 NUSAP1 AOX1 RAB8B CUL2 SLC71A1 SCN3A TMPO BUB1 GNS DDIT4

Column: NRR-21-588_Suppl2.pdf-3-CTNNAL1
Genes (27): PNRC2 ERI1 C12orf60 DYNLT3 AZI2 BLOC1S2 ATP6V1C1 ZDHHC15 CFDP1 MTRF1L SSX2IP LRRCC1 MTCP1 URI1 C18orf32 ABITRAM RABEP1 DNAH14 ZNF300 GTF3A C1orf21 C8orf88 DENR NDUFAF8 TWF1 LAMTOR3 LSM1

Column: NRR-21-588_Suppl2.pdf-4-CD2AP
Genes (44): PPFIA4 HIVEP1 TRIO AQR KIF13B FRYL RC3H1 ANKRD28 SRCAP CEP192 MED12L MYOF EPHA4 ZNFX1 NRIP1 MAST4 PHIP KAT2B SMARCA5 AMOTL1 SPAST DLG5 FHIP1A TNC POU2F1 ZKSCAN1 ATRN CYTH3 ZCCHC24 NOTCH1 TRIM25 WNK1 ATXN1L EPG5 SPECC1L AHCTF1 CDK6 BRWD3 FLNB RREB1 ECPAS MED13L ASAP1 TOP2A

Column: NRR-21-588_Suppl2.pdf-5-ARHGAP31
Genes (46): ZFYVE9 SATB2 ANKS1A TRIP12 ETS2 ZRANB1 SLC23A2 BICRAL CHD2 OPHN1 CLIP1 ZC3H11A PHF6 FNBP1 LATS2 TBC1D5 MDM2 TP53BP2 ZNF142 KIF16B TASOR2 IBTK MYH14 POLQ SLC4A7 SYNE1 CHD6 MED12 USP46 COL4A1 BRCA2 DSTYK RALGAPB JAG1 NF1 KIF14 MGAT5 OSBPL8 PHF20 BRD1 PDZD8 FBRSL1 HELB BTAF1 NCOR2 CLASP2

Column: NRR-21-588_Suppl2.pdf-6-UBE3A
Genes (46): AFF1 NFATC2 GBF1 DOCK1 ZNF800 CCDC93 FAM168A CLTC INCENP BRPF3 IPO8 KIAA1549 SLC12A6 MBNL1 PTPN11 AFAP1 TACC1 HMBOX1 CKAP5 SORL1 MTR USP53 RAPGEF1 NEK7 GTF2A1 ARHGAP17 POGZ ITPRID2 KLF12 ZNF407 EIF4G3 CHD8 LMO7 BMPR2 EPRS1 PCM1 BICC1 ERC1 ZFYVE16 ZBTB38 TNKS2 KMT2C ZXDC IFT172 TTC28 NSD2

Column: NRR-21-588_Suppl2.pdf-7-ARHGAP29
Genes (46): TIMELESS PHF3 KSR1 SCRN1 MTOR AP4E1 YAP1 MITF PDS5A APC MAVS TEAD1 PKN2 BLM TEP1 STARD9 EPC2 SNAPC4 JMJD1C ZCCHC2 OXSR1 METTL16 PFKFB2 ATAD2 PIK3CB HECTD4 DNMBP HSPG2 PDPR KANK1 SNRK PDPK1 NR2C2 ZNF507 LRATD2 TRHDE MERTK ATP11A RABGAP1 IL6R FOXJ2 ASCC3 EIF3A MED13 ANKIB1 RGL1

Column: NRR-21-588_Suppl2.pdf-8-UBE4B
Genes (42): FNBP1L RIF1 PHLPP2 SNX9 QKI RLF YEATS2 MCM3AP MAP4K4 CDK12 MAP4K3 SLC7A1 DOCK5 ATP11C YLPM1 ERCC6L MYO10 SEC24B MIB1 GAPVD1 PHACTR4 PODXL WDR11 HEATR1 SEC24D CDK5RAP2 MEF2A KIF4A ZFX GNPTAB ZMYM4 ANKFY1 PSD3 PUM2 TRPS1 BACH1 ABLIM1 NEURL1B ZNF37A CNOT6 GCLC PTPRM

Column: NRR-21-588_Suppl2.pdf-9-PARD3
Genes (45): ETV3 LRPPRC XPO4 SOCS5 FIGN NCKAP1 TJP1 KAT7 NBPF1 ZSWIM6 WDHD1 ZNF426 LSM14B CNKSR3 ARHGEF28 FAM53B NUP93 DYRK1A DGKH RNF19A C3 KIF15 COL27A1 EVC GPATCH8 CNST HIPK3 TIAM1 DOCK10 MAPKBP1 CPSF2 DPP9 MOSPD2 CLASP1 VPS13A PLXND1 NBAS LIN54 CYP26B1 AMOTL2 ANAPC1 RASSF2 MPDZ PSME4 MED23

Column: NRR-21-588_Suppl2.pdf-10-WDR44
Genes (46): DYRK2 SMG7 UNC119B RALGAPA1 KNTC1 CAB39 BUB1B EFR3A IFT81 KLF11 ITPR3 CASK PPP6R3 SZT2 FN1 COL5A2 KANSL1 POLA1 UBE3C RBL2 PLXNB1 TNKS CPEB2 STK10 TGFBRAP1 ZC3H7A DROSHA NCAPD2 PLEKHA5 RELCH TLK1 DIP2A TCF12 KCTD12 NCOA3 NCEH1 LRCH3 PKD1 ESYT1 PARP4 ABL2 SSH1 MICALL1 CENPE DYSF ZNF45
